Gene lists read by software from the paper's tables and supplementary files (Rummagene). Names were converted to human gene symbols, whatever the organism studied; row order is not kept.

Genes (49): AKAP8, BCOR, CCAR2, DDX17, DDX5, FUBP1, FUBP3, HNRNPA1L2, HNRNPA2B1, HNRNPA3, HNRNPDL, HNRNPF, HNRNPL, HNRNPM, HNRNPR, IGF2BP1, ILF3, KHSRP, MATR3, NCOR1, PSPC1, PTBP1, PTBP2, RADX, RANBP2, RAVER1, RBM10, RBM12, RBM12B, RBM14, RBM6, RBMX, RPRD2, SAFB, SF1, SF3A1, SUGP2, SYNCRIP, TARDBP, TASOR, TPR, WDR33, XRN2, YLPM1, ZBTB33, ZFR, ZNF318, ZNF326, ZNF638
Column: 41467_2020_14304_MOESM4_ESM.xlsx-hnRNPM_BioID_Top_hits-Unnamed_3
Caption: and tumor metastasis by synergizing with or antagonizing hnRNPM’s activity. As depicted in Fig. **1**  Supplementary Data 1

Genes (249): ACACA, ACIN1, ACTA2, ACTB, ADAR, ADNP, AKAP8, AKAP8L, APBB1, ARID5B, ATP5F1A, BCOR, BRD4, BSG, C9orf72, CCAR2, CCDC7, CCNK, CCT8, CDC5L, CDC73, CDK1, CDKN2AIP, CDSN, CELF2, CEP112, CFAP157, CHD7, CHERP, COIL, CPSF6, CPSF7, CRK, CRKL, CRTC2, CRTC3, CSDE1, CSTF2, CTTN, DDX17, DDX3X, DDX3Y, DDX46, DDX5, DGCR8, DHX15, DHX9, DIDO1, DIS3, DNAH3, DVL2, EEF1A1, EIF3I, ELAVL1, ENO1, ESF1, ESS2, EWSR1, FAM168A, FIP1L1, FLNA, FUBP1, FUBP3, FUS, GAPDH, H2AC4, H2BC1, H3-4, HCFC1, HNRNPA0, HNRNPA1, HNRNPA1L2, HNRNPA2B1, HNRNPA3, HNRNPAB, HNRNPC, HNRNPCL3, HNRNPD, HNRNPDL, HNRNPF, HNRNPH1, HNRNPH2, HNRNPH3, HNRNPK, HNRNPL, HNRNPM, HNRNPR, HNRNPU, HNRNPUL1, HOOK1, HSP90AB1, HSPA1A, HSPA1L, IGF2BP1, IGF2BP2, ILF3, ITGA6, JMJD1C, KHDRBS1, KHSRP, KIF26A, KMT2A, KNL1, LDHB, LENG8, MASTL, MATR3, MCCC1, MDC1, MFAP1, MKI67, MRE11, MRPS31, MTREX, NCOA2, NCOR1, NONO, NPM1, NUCLEOLIN, NUP153, NUP42, NXF1, NXN, PAPOLA, PARP1, PC, PCBP1, PCBP2, PCCA, PCF11, PCNP, PHF3, POLDIP3, PPIL2, PPP1R10, PPP4R3A, PRCC, PRMT2IP, PRPF40A, PRRC2B, PRSS3, PSPC1, PTBP1, PTBP2, PTBP3, PUF60, QKI, RADX, RALY, RANBP2, RAVER1, RBBP4, RBBP6, RBFOX1, RBM10, RBM12, RBM12B, RBM14, RBM15, RBM17, RBM20, RBM22, RBM26, RBM27, RBM33, RBM39, RBM4, RBM41, RBM4B, RBM6, RBM7, RBMS1, RBMX, REV3L, RPA1, RPL11, RPRD2, S100A16, SAFB, SAP30BP, SCAF4, SCML2, SDC1, SERBP1, SF1, SF3A1, SF3B1, SF3B2, SFPQ, SLU7, SMG1, SNRNP200, SNRPA1, SNRPD3, SNW1, SON, SPEN, SRSF10, SRSF3, SRSF9, STAU1, STEEP1, STRBP, SUGP1, SUGP2, SYCP1, SYNCRIP, TAF15, TAGLN2, TARDBP, TASOR, TCERG1, TCF20, TDP2, TFIP11, TIAL1, TMPO, TOX2, TOX4, TPR, TPX2, TUBA1A, TUBB, TUBB2A, U2SURP, UBA52, UBAP2L, VIM, WDR33, WDR36, WDR70, XAB2, XRN1, XRN2, YEATS2, YLPM1, ZBTB33, ZC3H11A, ZC3H14, ZC3H4, ZC3HAV1, ZFR, ZNF106, ZNF140, ZNF281, ZNF318, ZNF326, ZNF503, ZNF638
Column: 41467_2020_14304_MOESM4_ESM.xlsx-hnRNPM-BioID-Gene_Symbol
Caption: and tumor metastasis by synergizing with or antagonizing hnRNPM’s activity. As depicted in Fig. **1**  Supplementary Data 1

Genes (203): A2M, ABCC2, ACACA, ACACB, ACTA2, ACTB, ACTN1, ACTN4, ADAMTS9, AHSA1, ALCAM, ANPEP, ANXA1, ANXA2, ANXA4, ANXA5, ARHGDIA, ATP1A1, ATP1B1, ATP5F1A, BUB3, C3, CA9, CALM1, CANX, CAPG, CAPZA1, CAPZB, CCDC62, CCT4, CCT5, CCT8, CD44, CD46, CD81, CD9, CDH1, CERS3, CFL1, CLIC1, CNPY2, COPB2, CSTB, DARS1, DDX21, DHX9, DLEC1, DNTTIP1, EEF1A1, EEF2, EIF3F, EIF4A1, ENO1, EPCAM, EZR, F11R, F3, FASN, FLNA, FLNB, GAPDH, GNAI2, GNAI3, GNG12, GSTP1, H2AC1, H2BC1, H3-4, H4C1, HDAC1, HLA-A, HNRNPAB, HNRNPD, HNRNPH1, HNRNPK, HNRNPM, HNRNPU, HP, HSP90AA1, HSP90AB1, HSP90B1, HSPA1A, HSPA1L, HSPA4, HSPA5, HSPA8, HSPA9, HSPB1, HSPD1, INPPL1, IQGAP1, ITGA3, ITGA6, ITGAV, ITGB1, ITGB4, JCHAIN, KPNB1, LDHA, LDHB, LRRFIP2, LTF, LYRM4, MARCKSL1, MCCC1, MCM6, MFGE8, MRPS31, MSN, MTHFD1, MTPN, MUC1, MYH11, MYH9, MYL12A, MYL6B, NONO, NPM1, NUCLEOLIN, PA2G4, PAICS, PARP1, PC, PCBP1, PCBP2, PCCA, PCCB, PCDH1, PCNA, PDIA3, PDIA6, PFN1, PGK1, PKD2L2, PKM, PLEC, PLP2, PPIA, PRDX1, PRDX2, PRDX4, PRDX6, PROM2, PRSS3, RACK1, RAN, RCC1, RNF146, RPL11, RPL12, RPL22, RPL9, RPS14, RPS3, RPSA, RUVBL2, S100A14, S100A16, S100A6, SDC1, SDC4, SFN, SFPQ, SLC16A1, SLC16A3, SLC1A5, SLC38A2, SLC3A2, SLC6A8, SLC7A5, SMC3, SRM, TACSTD2, TBCA, TCP1, TGM4, THBS1, TKT, TOMM40, TPM2, TRAP1, TRIM38, TSLIG3A, TUBA1A, TUBB, TUBB1, TUBB2A, TUBB3, TUBB4A, TUFM, TXN, TXNDC17, UBA1, UBA52, UQCRC1, VDAC2, VDAC3, YWHAB, YWHAE, YWHAG, YWHAQ, YWHAZ, ZNF140
Column: 41467_2020_14304_MOESM4_ESM.xlsx-BioID_control-Gene_Symbol
Caption: and tumor metastasis by synergizing with or antagonizing hnRNPM’s activity. As depicted in Fig. **1**  Supplementary Data 1

Paper: PMC6981122
